Gene lists read by software from the paper's tables and supplementary files (Rummagene). Names were converted to human gene symbols, whatever the organism studied; row order is not kept.

Genes (14): ABCB11, ABCB4, ABCC3, ABCC4, ABCG2, SLC15A1, SLC15A2, SLC22A7, SLC22A8, SLC47A1, SLC47A2, SLCO1B1, SLCO1B3, SLCO2B1
Column: pharmaceutics-12-00417.nxml--Protein
Caption: human intestine, liver, and kidneys that are able to cause clinically relevant DDIs in **Table 1**  Characteristics of transporters mediating the occurrence of clinically relevant DDIsP-gp (MDR1)Canalicular membrane in hepatocyte1 Luminal membrane in renal proximal tubule cellMDR3BSEPBCRPMRP1MRP2MRP3Basolateral membrane in hepatocyteBasolateral membrane in renal proximal tubule cellMRP4MRP5,6OATP1B1OATP1B3OATP2B1OAT1OAT2OAT3OAT4OCT1OCT2OCT3MATE1MATE2-KPEPT1PEPT2

Paper: PMC7284846
